Paper: PMC4098966
Source: Rummagene, which extracts columns of genes from supplementary tables. Genes are given as human symbols even where the study used another organism, and not in the table's order.

Column: v1.xml-Table_1-Associated_Genes
Genes (7): CHN1, HOXA1, HOXB1, PHOX2A, ROBO3, SALL1, SALL4
